Paper: PMC13571285
Gene lists read by software from the paper's tables and supplementary files (Rummagene). Names were converted to human gene symbols, whatever the organism studied; row order is not kept.

Column: NIHMS2199967-supplement-1.pdf-0-ALX4
Genes (9): FGF8, GLI1, GLI3, HAND2, HOXA13, HOXD13, MEIS2, PBX1, SHH
